Gene lists read by software from the paper's tables and supplementary files (Rummagene). Names were converted to human gene symbols, whatever the organism studied; row order is not kept.

Genes (17): APC, BRAF, CTNNB1, ERBB2, ERBB3, ERBB4, HRAS, IDH1, KRAS, MAP2K4, MAPK10, MYC, NRAS, NRG1, PIK3CA, SRC, TP53
Column: v1.xml-Table_3-Genomic_alterationa

Genes (12): APC, BRAF, CTNNB1, HRAS, KRAS, MYC, NRAS, PBRM1, PIK3CA, SMAD4, SRC, TP53
Column: v1.xml-Table_4-Altered_gene_target

Paper: PMC4912391
